Paper: PMC8998068
Source: Rummagene, which extracts columns of genes from supplementary tables. Genes are given as human symbols even where the study used another organism, and not in the table's order.

Column: cells-11-01236.nxml--Panel_B
Caption: comprised of eight dim markers, CD34, CD36, CD146, CD200, CD248, CD271, CD274, and Stro-1 (**Table 1**)  Panel design in multichromatic flow cytometryCD36CD34CD248CD200CD271FVS570CD274CD146Stro-1
Genes (7): MCAM, CD34, NGFR, CD200, CD248, CD36, CD274
